Source: Rummagene, which extracts columns of genes from supplementary tables. Genes are given as human symbols even where the study used another organism, and not in the table's order.

Genes (9): ACTA2 COL1A1 COL3A1 GAPDH MMP1 MMP3 TGFB1 TGFB2 TGFBR1
Column: molecules-29-02107.nxml-Table_2-Gene_Name

Paper: PMC11085156
